Paper: PMC5843664 (part 1 of 2)
Source: Rummagene, which extracts columns of genes from supplementary tables. Genes are given as human symbols even where the study used another organism, and not in the table's order.

Column: 41467_2018_3121_MOESM5_ESM.xlsx-Genelist_for_sequencing-List_of_genes_used_for_Targeted_sequencing
Caption: We examined **2**  Supplementary Data 2
Genes (272): DAXX, KMT2C, ATM, RAC1, MEDAG, SNRPN, RNF43, PKHD1, RBM28, THSD7B, EP300, RHOA, NDRG1, CEBPZ, RPL22, SMC3, HLA-DRB1, STX7, JAK1, SPOP, TMEM63A, PRKRA, CDX2, MYEOV, PBRM1, FRMD4A, CASP8, KDM6A, ACVR2A, CNGA4, CDC73, NCOR1, BNC2, ELF3, EGFR, TES, CEBPA, CCND1, SPTA1, AKT1, TCF4, AXIN1, TENT5D, KDM5C, MPL, AR, THRAP3, RBMX, SMAD2, IDH2, BCL2, ARF4, NKX2-1, CIC, HRAS, PDGFRA, TNPO1, MLH1, ARFGAP1, MAP3K1, CDKN2A, PIK3CA, PDGFRB, CHFR, LARP4B, RNF111, NENF, TRAF7, TSC1, MEN1, BAX, LEMD2, ERG, MAP2K4, DNMT1, FLT3, HDAC4, BCORL1, BZW2, EYA4, TET2, ALPK2, BCL10, ACADS, CDH1, FBXW7, DDX3X, CCNE1, CBL, TCF21, BCLAF1, MSH6, NOTCH2, TGFBR2, KIF2B, DNMT3A, ABCA10, SERPINB8, MACF1, MEIS1, CREBBP, IKZF1, MSH2, ARFGAP2, HMBOX1, RIMS2, CBFB, CTNND1, ERBB2, ACBD3, GLI3, GNAQ, GNAS, ESRRG, CDK6, IMPG2, VIM, RBM39, HNF1A, IWS1, JAK3, MYC, VHL, RHEB, CUL1, MUC6, PGM5, BRAF, FGFR2, ARID1B, BRCA1, PPP6C, SEC63, NR1H4, KIT, GOT2, MVK, ADAM10, SRSF2, MAPK1, ATRX, FGFR3, PTPN11, GNA11, BARX1, ERBB3, STAT3, FUBP1, REXO2, PURA, SMARCA4, MYCN, HES1, VPS13A, ETV6, CPD, ABL1, FAT4, APC, TMPO, NFE2L2, CYLD, EEF1B2, BCOR, KIF13A, BRCA2, HLA-B, NOTCH1, SF3B1, TP53, PKNOX2, KMT2B, GATA6, ADGRA2, PHF6, CMAS, TXNRD1, PTPRC, DNAH7, CTNNA2, CTNNB1, SPI1, MET, CHRD, RAD21, LUM, SKP2, PPARA, MFAP5, NF1, EZH2, KMT2D, TGIF1, ZIC4, NR1I3, PTEN, BAP1, HLA-A, PRKAR1A, TBL1XR1, TRIM23, NR2F6, SETBP1, SMARCB1, FOXC1, MLX, PBX1, IL2RG, NAA25, RB1, MDM2, CDKN1A, SMAD4, PTPN23, SMC1A, MYD88, THBS1, TMEM11, LMAN1, ZBTB20, PPP2R5A, NPM1, DCLK1, IFITM1, SOX9, PRRX1, ARID1A, CUL3, NF2, PURB, CTCF, BNIP3, CSNK2A1, PPP2R1A, JAK2, NSFL1C, B2M, CARD11, PLEKHA6, CSF1R, ARID2, PLB1, SPCS1, GGCT, SOHLH2, TNFAIP3, NRAS, U2AF1, IGF2BP3, PCBP1, H3C2, SETD2, CDKN2C, KLF4, RUNX1, KRAS, STAG2, RASA1, FLI1, PIK3R1, FOXL2, FGFR1, ASXL1, NCOA3, GRHL2, IDH1, IRF2, H3-3A, PAX6, MED12, ARFGAP3, MAP2K1

Column: 41467_2018_3121_MOESM5_ESM.xlsx-somatic_mutation_detail-GeneSymbol
Caption: We examined **2**  Supplementary Data 2
Genes (183): GNAS, RNF43, SNRPN, PGM5, ARID1A, PTPN23, EGFR, CSF1R, MSH2, BCOR, BCL10, FBXW7, LMAN1, ELF3, CPD, THRAP3, MSH6, FLT3, ERBB3, PTEN, NOTCH2, GLI3, ARID2, ACVR2A, MACF1, KIF2B, MYEOV, SOX9, PIK3R1, PRKAR1A, TBL1XR1, TMEM63A, PPARA, PTPRC, IMPG2, TRIM23, EP300, KIT, MET, TP53, ZBTB20, JAK3, KMT2B, CTNND1, MYC, TET2, VPS13A, AGO4, FUBP1, STAG2, ASXL1, TNPO1, MAP2K1, FGFR3, KDM6A, ATRX, DNAH7, CDC73, FLI1, ABCA10, RPL22, HLA-B, SETBP1, BRCA2, RIMS2, CUL3, CTNNA2, EYA4, SMARCB1, STAT3, SMAD2, SMAD4, RAD21, FOXC1, LARP4B, CNGA4, CREBBP, HNF1A, CDKN2A, PRRX1, PCBP1, SMC1A, JAK2, DCLK1, KRAS, BCL2, MEIS1, IWS1, CDH1, IDH1, NDRG1, SERPINB8, ERG, TMPO, CEBPZ, ATM, JAK1, BAP1, NR1H4, CIC, TGFBR2, KMT2C, SPTB, FOXL2, MEN1, PPP2R1A, PKHD1, MUC6, PBX1, DNMT1, GOT2, SEC63, B2M, ERBB2, SPTA1, PTPN11, MYCN, CARD11, MED12, AXIN1, NAA25, FRMD4A, HDAC4, KIF13A, RBMX, CUL1, MAP2K4, FAT4, NF1, TCF4, ARFGAP2, SETD2, BNC2, TXNRD1, NRAS, ETV6, BRAF, NCOA3, TGIF1, NOTCH1, CHRD, HLA-A, VIM, ARID1B, DNMT3A, HMBOX1, THBS1, PDGFRB, PBRM1, BCORL1, NR2F6, APC, PAX6, BCLAF1, RHOA, ALPK2, THSD7B, DDX3X, BAX, IDH2, GRHL2, AR, BARX1, CASP8, VHL, NCOR1, CYLD, PLB1, IL2RG, CTNNB1, MYD88, PLEKHA6, SF3B1, CDK6, PIK3CA, TSC1, FGFR2, KMT2D, AKT1, SMARCA4, RBM28, H3C2, IKZF1

Column: 41467_2018_3121_MOESM6_ESM.xlsx-T_all_up-GeneSymbol
Caption: Among the 9186 GPs in the DGC proteome, 744**3**  Supplementary Data 3
Genes (1178): PLXDC2, IRS2, POLR3F, SBNO1, APOBEC3B, CTR9, MED15, SMARCA5, SYNC, HAT1, PFKFB3, GNL2, RRS1, FBLN2, WAC, WAPL, MAP1A, LRP10, COMP, DDX50, RNF181, CBFB, SPARC, TLR2, PTGS2, SELP, MSH6, RIOX1, COL8A1, MRGBP, CYTH2, AKT3, GINS4, CILP, SPC24, MAD2L1, RNF149, VCAM1, LYAR, HDAC3, RFC5, WDHD1, HELZ2, SLC15A4, NFATC2IP, RCHY1, GSTCD, HSPBP1, RANBP9, PMS2, UBE2F, EBNA1BP2, SUGP1, SLC39A10, MAZ, NCAPG, NUSAP1, PGM2L1, TRIM11, PDE3A, FKBP14, F3, ITGBL1, TPX2, WDR75, POLD3, ZC3H13, CPZ, ITGB2, HAUS3, PRR12, FSTL1, CPXM1, TYMS, FANCD2, SGTB, TLK1, TCIRG1, MORC2, ZMYM3, DHPS, FHIP2B, URB2, ATG13, VEZT, MICAL2, RHBDF2, PPHLN1, CRYM, SPON2, SLC7A1, MEN1, THOC1, RIPK2, UTP25, NCF4, CD180, JMJD6, NSMCE4A, TOP2A, PLAU, NUDT1, MECOM, MYBBP1A, BRIX1, PIH1D1, ENTPD8, ERCC2, LRRC32, RNASEH2A, SSU72, NOC4L, SFSWAP, NUDCD1, ALOX5AP, MCUB, FKBP7, C1QA, ARMC6, SMC6, PLXND1, MBD3, PRIM2, CIT, FNDC1, STING1, KIRREL1, RARRES1, PLPP2, PDGFRB, CMSS1, ANTXR1, RELB, CDK4, BRAT1, GK, GGH, TYMP, BCAT1, RAP2A, KIFC1, KCTD5, SRGAP1, MCMBP, TMEM164, CNOT8, BLM, AMPD3, SLC38A7, XAB2, IPO8, SIN3B, RAI14, ANXA9, FGD3, ADAM8, HDAC4, SLC2A3, TMEM9, EFEMP1, DOCK9, DOHH, CHEK2, SLC4A1AP, TRAF1, VSIR, POLA2, NRP2, TMEM160, C5AR1, VIL1, BAZ1A, POMK, TTC5, PNO1, CKAP2, TMPRSS4, NOL8, ABCF2, SNUPN, OLR1, RBM42, SRPX2, MCM3, NFYA, IGF2BP1, CCNL2, ZNF428, MCM7, IPO11, PLOD1, ORC2, GSDME, DNAJB6, MTHFD1L, HPSE, UNC93B1, FTL, NKRF, SPP2, CEACAM1, NGDN, SMAD5, HSD11B1, DCUN1D5, SUGP2, RPL7L1, GPAT4, MBL2, ANLN, MCM5, PTPN12, NDFIP2, C9orf78, TCEAL1, OGFOD1, UXT, RIPOR1, SNX8, TXNDC9, HLA-DMA, TMEM35B, CASC3, VNN1, PTPRG, ADIPOQ, KPNA2, TTF2, SLC25A17, CD101, GPNMB, LTBP1, NCOR2, MELTF, L3HYPDH, STAT1, SDCBP, COL12A1, RRP9, MAP4K4, MMP3, USP13, KIF22, TXLNG, SIGLEC9, THOC6, RETN, IFITM3, CPVL, CHRAC1, VMA21, HMOX1, SUZ12, FES, CD276, C5orf22, ECE2, MLH1, TP53, TSEN34, AGTRAP, TBC1D1, TTI1, UTP15, GTPBP4, NOSIP, KCNAB2, MMP12, MLLT1, PJA2, SULT2B1, CTSS, HLTF, PHF10, CACUL1, GINS3, FBXL6, CASP2, PCF11, RBM6, MMP1, DENND1A, RACGAP1, PARVB, SLFN11, CAMP, NRBF2, ATP6AP1, CHD1, BMS1, PXDN, VRK2, WTAP, UTP6, ZNFX1, LPA, CAMLG, XAF1, ZFP36L2, BTBD9, PPP1R13L, MNDA, GFPT2, MFGE8, KNOP1, ARAP1, LTBP3, TK1, CXorf38, CD58, HEATR6, F7, SACK1B, P2RX4, COPZ2, CLDN23, RPP38, ACOT7, PLBD1, CHRDL2, SLC2A8, CLDND1, APOBR, MED16, OGFOD3, P3H1, MRPL50, SERPINH1, SLC15A3, PDLIM2, NOL11, TNIP2, NOL10, NNMT, FPGS, RAD18, SFRP4, NSRP1, DDX27, TRIM27, CCNH, AGPAT4, DNAAF5, TTI2, CEACAM7, CHI3L1, SLC6A14, MOSPD2, JAG1, NOP14, CWC22, WRAP53, CDC123, CNKSR1, TBC1D2, EXOSC1, IRF2BP2, TMEM259, ICAM1, TFRC, TRMT1, DIMT1, KRI1, ATAD2, TOE1, HIP1, APBB2, SDE2, ITGA4, PEX5, MKLN1, COL7A1, HS2ST1, MAD1L1, NSMCE3, TSPAN9, SIRPA, ACSL4, BICD2, COL16A1, NIP7, ACP5, MMP14, AOX1, DPH1, SLC5A6, CPSF4, WNT5A, RRP12, IFIT1, ORC5, RIOX2, WDR3, TSR3, CDYL, BOP1, POGLUT2, MUC12, SYNJ2, CTSK, YIPF5, GUCY1B1, KDM2A, SERINC1, DCP1A, DIDO1, CHTF18, PDCD2L, TMEM176B, CEACAM6, RRM2, MUC17, VNN2, TAF2, HK3, PCNA, MMP9, AP3M2, DDX49, GPX7, SERPINB8, MBOAT2, PHF6, FKBP9, ITPKC, GAS7, LPCAT1, PAXBP1, TAX1BP1, EOGT, PARVG, RCL1, MCM6, FGR, MASP1, SH3PXD2B, IKBIP, GTF2F2, CENPC, TMEM65, CD177, UBE2C, CDK1, NDC80, ALDH3B1, KIF3A, KRT17, DUS2, B3GALT6, TIA1, IGFBP7, THBS1, SPPL2A, CLDN1, MCM4, PES1, MED14, CCNL1, PRIM1, ATF7IP, EHMT2, XPO5, TJAP1, PKD2, SENP3, TAF4, SPARCL1, SERPINB10, UBFD1, PSME4, YME1L1, TRIM29, RPS6KB2, UTP20, SCD, IFI44, PLIN2, MNAT1, HLA-DQA1, DDX20, CEP170, PADI2, ATP13A3, PIK3CA, POLR1A, FHOD1, SCAF11, CCNT1, SERINC3, ARG1, TIMP1, RNF25, RFC4, BCL9L, CSGALNACT2, IFIT2, TMEM59, SMG8, LSM14B, MUC13, SLU7, PRPF38B, MEPCE, CEMIP, PADI4, TCEAL4, FCN1, MFSD1, RFC3, FOXK1, DDX18, LRRC8A, DDX10, CYP27A1, KHDRBS3, MYL6B, HAUS1, RRM1, KLHDC4, CLDN3, DYSF, RNF220, CFHR5, GJA1, TPCN1, ZBTB20, RIF1, FTSJ3, XRCC4, PUM1, TGFB1, EPHB2, COLGALT1, SIRT6, PLK1, CD300A, IFITM1, SLC11A2, OMD, LTV1, CD93, ST3GAL4, NFX1, CRTAP, DDX52, PANX1, RAB32, YJU2, SMC4, PCM1, SERPINE2, ZWILCH, SIGLEC7, MBP, SRXN1, PRPF18, DFFB, CHAF1B, CYBB, POLR3D, RILPL1, HTRA1, S100A9, RCN3, INTS15, IPO13, PDZD8, GOLGA7, NOP2, OTUD6B, HIRA, DHX40, CCDC88A, CIP2A, NOS2, KIF16B, SUMF1, SPN, MKI67, SLC27A2, FGL2, THY1, CGAS, AURKA, ZNF830, SLC38A1, KIF1B, DDX21, TUBB1, RAB31, COL5A2, FCGR1A, ECM1, MYO1F, COCH, ELANE, PLSCR1, CWC27, NDFIP1, AIDA, UTP4, PPFIA1, C1orf198, CDKAL1, TAF9, ENPEP, MACC1, OLFM4, RETREG2, PSEN1, GTF3C2, ARSB, DDX31, UBAP2, C12orf43, AURKB, LILRB4, IGF2BP3, CLRN3, DDX47, C1QTNF5, MMP8, PEX16, SIGLEC10, ARMC9, ABCA1, ECT2, CEACAM8, ATRIP, MYO10, FEN1, DAB2IP, ABHD17C, MBNL1, TMEM201, PIKFYVE, PKIG, TACC3, CCDC86, RRP1, SLC12A4, RPP40, ELF3, DNTTIP2, MCM2, NCF1, VSNL1, RAB11FIP1, WIPF1, TMEM62, CTU2, SERPINE1, CLNS1A, ESF1, KAT7, NCSTN, PLAUR, ACAN, GZMK, IGFBP3, KRT80, FKBP10, GUCY2C, VRK1, ISLR, P3H4, SFRP2, NCF2, GPATCH4, CDK13, ANKLE2, LUC7L, KRT23, WDR12, MAPK8, IFI44L, BAG4, CTSL, GCFC2, TMEM161A, MXRA8, KDM5C, DHX37, LOXL2, THAP12, ATP11A, SKAP2, THBS3, APP, NPL, TEX10, MED31, MXRA5, SP110, TTYH3, QKI, TRPV2, COL5A3, CENPB, DDX56, UPF3B, FMNL1, COPRS, PRRC2A, ARNT, CYTH1, ANTXR2, CYTH3, UHRF1, CALCOCO2, HEATR1, TMC5, STX11, TRMT5, PI15, GNB1L, TRMT6, CLCN7, HMGA2, EPCAM, PLXDC1, MDC1, ARHGAP9, METTL1, CRNKL1, TMUB2, ADPRH, ANAPC1, AQP1, SLC38A2, PRTN3, RNF121, TOMM34, NEDD4, UBR5, MSLN, NLRC4, MMP7, FILIP1L, EHMT1, RBPJ, TRIO, NAT10, TP53I11, SLC35B3, LRPAP1, TRPA1, FGL1, DOK2, PRMT3, GPRC5A, ZBTB1, RSRC1, GRN, KIF20A, NDC1, GBP5, PSTPIP1, RGS19, AP4E1, MGAM, LOX, FBLIM1, INTS10, FANCI, AKAP17A, WDR4, LARP4, CD7, MGME1, ITGB5, KIF15, FAM8A1, NPC1, HOMER3, TNN, UBASH3B, SCARB1, CREG1, SPG21, YTHDF1, CLN3, CRIPT, BMP1, HEATR3, SULF1, KIF11, CDKN2A, UCK2, CYB5R4, ADAM9, GNL3L, XPO6, UBE2A, RNF114, USP34, CDK2, HERC6, IFNGR1, MCEMP1, ICAM3, MAU2, DDX55, CRTAC1, NEO1, MIB1, SMG9, RCE1, GALNS, DDX54, NKAP, MDN1, LAIR1, CNTNAP1, CYBA, PPP4R2, STMN1, AZU1, SLC16A3, NDOR1, LUZP1, ORC3, PRRC2C, KIF2C, LRRC15, MYO9B, CCDC97, COL5A1, TELO2, PBK, MMP2, DHFR, AMFR, HTRA3, CCDC88B, DMAC2, RRP8, GEMIN4, PSTPIP2, LONP2, ACSS3, CTHRC1, ATP2C2, DSG3, PLOD2, UPP1, TP53BP2, ABHD17B, BUD23, POU2F1, NEU1, TRIP10, OTUD4, PLEKHM2, SMC2, AP4B1, SMG5, NOP16, SNRPF, LTBP2, SDS, RASAL2, SH3BP4, VRK3, SPINT2, CNEP1R1, INTS8, TRRAP, TMPRSS2, ETV6, DNMT1, PWP2, RRP7A, PLBD2, TAOK2, RAD1, GPR180, CYP7B1, IL4I1, MDK, QPCT, MRM1, TBC1D2B, UGGT2, CALHM5, ITGAX, C1R, BUD13, WDR36, BPI, CSNK1G1, CD55, LTO1, KIF4A, KIN, IRF2BP1, ITGAM, PDCD11, KNTC1, RSRC2, POLR1G, FPR1, NCAPG2, ASAP1, ITGA11, MAGED1, FOXP4, CHST14, FBLN5, POLE3, EPG5, PARG, GPRC5B, CDC27, NAA40, RRP1B, SERPINB2, HOOK3, ERCC6L, SETD2, FASTKD2, YPEL5, FMNL2, MED24, CALHM6, NCAPD2, DNASE1L1, CLEC12A, AGMAT, ADAMDEC1, NOC2L, TTPAL, CCDC80, TRIR, UTP14A, ITM2C, PALD1, ACTR5, ITGA2B, TPBG, P4HA1, FN1, ERCC3, OTULINL, TDP1, TBL3, B4GALT5, NHLRC3, MORF4L2, NCAPH, LTB4R, BYSL, AP5S1, CD84, POLR1B, TRIM72, DNASE2, GPX8, EDIL3, LRRC8E, KCNK1, STARD3NL, BRD8, NCAPD3, ATR, FHL3, NT5DC2, APLP2, AKAP11, SAMD4B, ENG, NAT14, SOAT1, RNF128, PUS7, CTTNBP2NL, MAGED2, SACK1D, ELOVL5, TMEM50A, ADGRG1, UBE2V2, SETX, CDR2L, SLC12A9, MPHOSPH10, S100A12, GNPAT, KIDINS220, EYA3, NIPBL, CFP, NMI, USP28, PLXNC1, LRRC25, RPF2, TIMP2, ITPRIP, PIK3AP1, IDO1, CDCP1, MAP7D1, FAP, ADGRE2, NSUN5, RIOK2, DCAF13, FSD1L, DOK1, MISP, TCAF2, PALM2AKAP2, PLA2G15, PVR, MSR1, SAAL1, SPOUT1, TCAF1, PPP1R14B, P4HA2, SDAD1, RB1, CAAP1, STAMBPL1, PPIE, PTPN2, AAR2, FBXO30, AFAP1L2, CPNE2, AKR1C4, FAM50A, ZEB2, CRABP2, MPO, PAG1, PTAR1, DOK3, CALCOCO1, USP3, HGSNAT, TMBIM1, ANAPC5, MCL1, CDA, SMYD2, NDE1, NUFIP2, TMEM68, SMARCAD1, F5, PCSK1, POLD1, SLC19A3, GP2, EMILIN2, METTL15, CEBPZ, DDX51, TRIM24, ARSL, MRFAP1, WDR74, UBE2S, KIF23, TRIP6, CLDN7, GP1BB, EXOSC9, REG1B, RUSC1, PLOD3, PLEKHS1, NLE1, GRB7, PRSS8, PUS10, ABCD1, NRDC, SOX9, TMEM41A, POLR1E, EMG1, FNBP4, PHF8, UBE2L6, INTS1, NAGPA, GLA, MGRN1, NT5DC3, PRSS57, MOXD1, RGP1, CDK7, SLC1A5, NOL6, THBS2, P3H3, RBM19, CTSB, RXRB, PTPRJ, RUNX1, SMG7, ADGRG3, WDR46, PCLAF, IRAK1, YEATS4, POLRMT, ZNF687, HCK, MTHFD2, HSF1, STEAP2, RPUSD2, GEMIN2, NOC3L, LRRC8C, FPR2, MALT1, PRODH, SLC20A2, SERPINB5, FBXO6, H1-1, TRIP13, CRISP3, ATP6AP2, LIG1, GPATCH8, PARP14, ICAM2, ARPP19, CDH3, FAT1, EED, FCGR2A, SENP1, HLA-DMB, INTS12, ZNHIT6, LIMD2, PGLYRP1, FMNL3, CHD8, PALMD, FCER1G, CEACAM5, EXT2, HMGB3, FBXO21, HDAC8, EVPL, SPNS1, OSBPL5, TNFRSF10B, NIFK, URB1, PLXNA1, IFIT3, MIF4GD, THBS4, MYH10, EHBP1, CLEC11A, HELLS, CHD3, PRC1, PRAG1, PPP1R18, UBP1, S100A8, POLR2L, RIN1, NAA20

Column: 41467_2018_3121_MOESM6_ESM.xlsx-T_all_down-GeneSymbol
Caption: Among the 9186 GPs in the DGC proteome, 744**3**  Supplementary Data 3
Genes (451): SNTB1, PDIA2, SCGN, ARPC1A, CRBN, ECI2, WDR13, C16orf89, SLC44A3, ANK3, SLC16A10, ITGA9, GKN1, RPS15, PTER, GIPC3, NDUFS5, RGN, MAOA, GNG7, PCCB, TJP3, LHPP, TMEM143, SNCG, MYOC, SRP19, KLK11, PYGM, UGT1A10, FA2H, MMAA, ASAP3, ADH7, SLC25A16, AAMDC, FAAH, COMTD1, KIAA0513, FAM3B, DLG3, GULP1, CDH2, DGKD, RTN4IP1, STEAP3, SLC9A3, COX7A2L, COQ7, CLIC6, SGSM3, NEGR1, CXCL17, LDHD, GFM2, GLUL, CYP2C18, CHGA, TRIM2, S100B, ACADSB, UGT1A6, OSBPL7, C3orf52, GSTM1, ATP4B, RPL21, SLC7A8, NDUFC1, CGNL1, C6orf58, CXADR, COBLL1, PNPLA7, PALM3, MAGI1, ACOT11, CRPPA, RBP2, MCCC1, PLEKHA6, MOGAT2, SLC9A1, FBXL8, ACADL, FBP2, ALDH1A1, B4GALNT3, ASPA, PTPRN2, HSPB6, ECSIT, PIGN, SLC25A42, NDUFS7, CTSE, SLC2A12, TECPR1, CXCL13, SCIN, RNASE4, ESRRG, PLIN1, MICOS13, ATP4A, MTX3, SULT2A1, GUF1, SLC6A19, RPL23, MPC1, DGLUCY, PRKAA2, CYP3A4, PDPK1, NHSL3, PITPNC1, TMT1A, SUCLG1, F13A1, CA3, AKR1C3, MYO19, ME1, C8orf82, ACSS1, OMA1, CAPN8, ANXA10, SSPN, LIPF, PTGR3, ALDH5A1, TMEM256, PTGR1, FAM162A, ACSF3, MST1R, ADH1C, SULT1B1, DMAC2L, JCHAIN, HAPLN1, GALNT12, ACADS, BDH1, EEIG1, ADAMTSL1, DTNA, DMD, ARSD, TOM1L1, PDK2, HIP1R, FUT9, TTC7B, FGGY, CMTM4, NCAM1, SLC26A9, SULT1C2, SIRT5, SYNM, BCKDHB, TSLIG3C, TFF2, RAB11FIP2, COL6A5, CYB5R1, CKM, OXCT1, AQP4, COQ9, GTPBP6, SH3GL2, SYTL2, GKN2, RDH12, PLXNA2, CLDN18, SFXN2, NDUFS6, DNAJB9, KCNQ1, MUC5AC, ALDH1L1, LIPH, CCKAR, NAALADL2, CBR4, NDUFB7, LMF1, ABAT, NUDT14, AASS, EPHB3, MYRIP, TXNRD2, TMED6, SFXN5, SEPSECS, CAB39L, FGD4, NDUFA3, CFL2, MT-ATP8, MACROD1, HGD, PLCXD3, ABCA8, RELL1, ADIRF, KCTD14, FARP2, CRAT, ALDH4A1, GPR155, MRPL40, BLOC1S6, MAOB, ALDH6A1, GPD1L, SLC25A4, ACSF2, CAPN13, VILL, ALG12, PLP1, RNASE1, SDR39U1, RARRES2, H1-0, FMN1, SPINK1, RPS27A, TRIM50, TMPRSS15, KCNE2, LRATD2, CMC1, ACAD10, OLFML1, SORBS2, SLC60A1, L1CAM, GDPD1, ALDH3A1, HPGD, RHBDL2, GBA3, AFG1L, FABP4, AFMID, BPHL, SLC5A5, SLC1A2, CA9, ACOT1, GAP43, NFKBIA, TIMM21, OLFML3, RILP, MRPS14, FXN, C1orf116, TUBB4A, NDUFS4, NUBPL, COQ3, ECHDC3, SCG2, CHDH, BIN3, HMCN2, MAPRE3, VIP, COX7C, RAB6B, COQ5, ECHDC2, SIDT2, KIAA1191, RAP1GAP, ERO1B, ARHGEF28, PSAPL1, EMILIN3, ADSS1, SUOX, GSTM2, SARDH, DCXR, PSCA, TMEM161B, ACAT1, GAST, IQGAP2, DBT, EEF1A2, GNMT, AKR1B10, SPATA20, A4GNT, NDUFA6, ADHFE1, COX6A1, CKMT2, PLIN4, PCSK1N, VSIG2, FER1L6, MLYCD, CYP3A5, GAMT, CPE, NMRK1, NDUFA10, ZG16, COL4A6, FOLR2, PLEKHA7, SLC25A35, VSIG1, ARHGEF37, CPTP, SLC16A7, CYP4F12, KRT20, HSD17B8, TBC1D14, RPL36, PI16, CKB, DHTKD1, NBEAL1, TFAM, SH3YL1, ATPAF2, CAPS, SIRT3, CDC42BPG, TM7SF2, MAP7D2, CHGB, OXSM, ITIH5, LDB3, NOSTRIN, HDDC3, PBLD, ATP5F1C, RPL31, SLC44A2, EPN3, ETFDH, WDR24, MTIF2, ACO2, PPM1H, COA1, MTRES1, SEMA4A, RAP1GAP2, KHNYN, PTS, ALDH1L2, ACSM3, COQ10B, MRPL16, SCO1, PACSIN1, MAP4K3, ACOT13, ALCAM, TMEM51, ADH1B, FUT2, APOO, PYROXD2, RPS6KA5, MLPH, EPB41L4B, LETMD1, SCG5, DUOX2, COQ6, AKR7A3, ENPP1, MINDY1, SCN7A, DTNB, TFF1, CD163L1, GPT, SMPD3, ENTPD5, CPA2, MTURN, ACAD8, CAPN9, GNAZ, SELENBP1, SYTL1, NGEF, CA2, TESC, SLC43A1, TPD52L1, GPT2, NDUFA7, PNPLA4, SLC9A2, EFNB2, PDK1, CISD3, UQCRQ, AUH, UGT2B15, SLC9A4, CADM3, BCKDHA, ME3, CTH, CA4, MCEE, PXMP2, XYLT2, PGC, EFCAB14, SPG7, ANGPTL6, PHYHD1, AMT, COL28A1, MTFP1, PDK4, PAM, SMIM20, PLCD1, PHYKPL, FAM174B, GPR39, FAHD2A, PCCA, CD36, GHRL, D2HGDH, MUC6, VMAC, AADAC

Column: 41467_2018_3121_MOESM6_ESM.xlsx-T_PX1_up-GeneSymbol
Caption: Among the 9186 GPs in the DGC proteome, 744**3**  Supplementary Data 3
Genes (579): LTBP3, NDUFAF7, XPO5, BRD4, SOWAHC, NCOR1, CASP2, FHOD1, TRUB1, TRMT5, DNAJC7, DDX27, PTRHD1, ZMYM3, PXDN, P3H1, CPSF3, RFC2, GTPBP4, CAD, UBR5, GGH, PFDN5, CCDC12, NAA30, MCMBP, AKAP8, NAA50, CLPX, ZNF830, MISP, RIOX2, SMC4, RRP1B, PRCC, CLNS1A, GNL3, IGFBP7, RAPH1, MID1, NFKB2, RB1, RBM19, CD2BP2, EGLN1, RPP40, MTUS1, P4HA1, FAM50A, SLC1A5, SUGT1, PLOD1, NOSIP, JMJD6, ZNF638, THOC7, GRB7, SUGP2, UTP4, ZBTB7A, LSM4, RFC4, SUPT16H, PTDSS1, NUP153, EXOSC3, CDYL, NOC3L, PPIE, HSF1, SBNO1, CHLSN, MPHOSPH8, ELF1, UBTF, RCL1, MAGED2, NOP2, DHX16, TRIM56, IPO4, POLR1F, FASTKD5, FHL3, PPP1R8, GPKOW, MRPL9, ARMC6, COIL, ANKLE2, MSH6, DDX5, PPP4R2, PQBP1, MAPKAPK2, RANBP9, NELFA, EXOSC6, RNF114, FOXRED1, IRF2BP2, RFX5, HEATR3, ADGRG1, YJU2, ZFR, POLD3, LTBP2, NTMT1, PNO1, XRCC1, C12orf43, TNIK, SNW1, POLD2, RRM1, CCDC51, XRN2, NELFE, KAT7, SNX8, RBM39, FANCI, FBLIM1, BTAF1, ATE1, GMPS, LARP7, SMC6, INTS6, MKI67, BRD2, POFUT1, CDK9, TRAFD1, PAG1, PHACTR4, RNASEH2A, DCP1A, UTP15, UBR7, PCID2, FKBP10, PIK3AP1, NBN, DNAJB12, MED24, PATL1, RPP30, KDM1A, RRP8, SNRPB2, PAPOLA, TRMT6, POLE3, TTI1, NAT10, COL5A1, RFC3, EPS8, AAAS, WAPL, IMPDH2, RIF1, PPP1R14B, PAK1IP1, SLC27A2, TRMT10C, UTP6, PUM1, EHMT1, GSDME, NOL6, PUS7, ZC3H11A, RBM3, LARP4B, TXNDC9, RNF20, GTF2B, SMNDC1, IRAK1, TAF15, SUPT6H, GPRC5A, GRWD1, PRRC2C, CWC27, MCM6, INTS13, GINS4, DDX20, LIG3, DTNBP1, POLR1A, HPF1, CDC40, CCDC86, PIGT, METTL3, CDK1, PIK3C2A, NGDN, MGME1, ANAPC5, CDK2, RRP12, CTR9, ANAPC7, NIFK, WDR4, EXOSC10, DCTPP1, SLC4A1AP, LSG1, ZC3H13, GALNS, CSTF2, CLDN7, TIMM13, WTAP, DDX50, NUP37, WASL, DAPK3, PLOD2, KLHDC4, ESAM, TIMP1, USP39, BYSL, CPOX, POLD1, DIDO1, EBNA1BP2, GTF3C5, PDGFRB, RNASEH2C, SENP3, PRPF3, LAS1L, LIG1, HSPH1, YBX1, CSTF1, INTS2, NDC80, STAU1, CDK4, UBE2Q1, RBM10, DNTTIP2, MRPL22, MBD3, THOC1, PWP1, CHTOP, TRAF2, SRPK1, NOP14, MVB12A, PTPN2, WBP11, BIRC6, NOLC1, RBM26, TERF2, POLR1B, PCM1, MPHOSPH10, GK, COQ8B, TIA1, ADNP, POLR1G, GEMIN5, SMC2, DNAJC2, TEX10, WDR12, WDR26, MGMT, RNMT, SMCHD1, ZPR1, LSM12, PCNP, MCM4, CMTR1, INTS11, WDR75, GTF3C3, MRPS24, THOC3, BAG2, ZC3H14, TOMM34, EIF2D, BAZ1B, BOD1L1, PPP1R10, REEP3, EHMT2, DDX56, RCC1, VRK1, POLR1C, ACOT7, TFCP2, LPCAT1, CFDP1, USP11, PDCD11, NSL1, ANKRD17, NEU1, KRT17, TFIP11, CLUH, NCK1, DRG1, CLPB, RPL38, YTHDF3, EED, SHOC2, RNF40, EVPL, P4HA2, NOC2L, REPIN1, TBCE, INTS8, PGP, RPAP3, OSBPL2, BOP1, GTF2F1, GTPBP10, RPRD1B, PLBD1, XAB2, IREB2, IGF2BP3, VBP1, SPARC, DDX18, PCNA, SH3PXD2B, GLA, RTKN, ABCF2, CDC42EP4, NUP214, TOP1, ATG16L1, HEXIM1, NOL9, GPATCH8, DIS3, RAVER1, RSF1, FEN1, HMCES, SHMT2, PUM3, NCAPD2, NVL, CNOT3, MCM3, PRORP, GATAD2A, TDRKH, UTP20, UAP1L1, UTP3, NFKBIB, TXLNG, TBL3, CCDC9, MRPL41, FTSJ3, DOHH, TRIP13, LACTB2, MYO1B, WDR70, CDC123, DDX21, NAA25, PPIG, EIF4ENIF1, MOCS3, RPRD2, UBAP2, KPNA2, LRPAP1, NLE1, TSR1, ABCF3, MDK, UBAP2L, MCAT, NUDCD1, TOMM5, MEPCE, SNRPD2, PSME3, LRWD1, FKBP9, NASP, CIZ1, GNE, ESF1, CEP170B, PIH1D1, DDX47, CDCP1, RNF126, ITGAX, RBM22, ALYREF, MCM7, PGAM5, IVNS1ABP, EPCAM, RAB11FIP1, AASDHPPT, CEBPZ, GTF3C2, NHP2, LSM7, HMBS, PBRM1, CYP27A1, TAF10, EYA3, ZRANB2, EXOSC2, GTF2F2, MTHFD1L, VARS2, MTA1, MNAT1, NME7, CHAMP1, SF3A2, HPS6, NCAPG, FOXK1, HMGB3, NSUN2, NIP7, GNL2, HSPA14, ANAPC1, UBL7, MAP4K4, MIPEP, PPIL4, DDX51, MRPL58, POLR2H, CDC73, MCM5, RRP9, TRIM24, WDR18, AFG2A, SPNS1, BMS1, FBXL18, MCM2, ORC3, UBE2H, RCN3, BCCIP, CDH17, ZNFX1, TSSC4, HAT1, FXR1, COLGALT1, SERPINB5, EMG1, FXR2, PPID, SAP18, MRPS28, AUP1, SMU1, USP8, PNPT1, UBQLN4, LARP4, SMARCC1, CTDP1, PLIN2, MRPL3, RBM12, NOL11, NFATC2IP, UBL4A, SF3B5, TRIM33, FMR1, PLOD3, WDR43, SERPINH1, AGMAT, DHX30, ARHGAP35, GPAA1, ZNF622, SLC30A1, HSPBP1, ASH2L, VCPIP1, ERAL1, VIL1, ATAD2, ZNF326, EIF2AK2, DNMT1, DCAF11, TOP2A, TCERG1, RAE1, RPRD1A, UTP14A, RRS1, WDR3, IFI30, DDX41, CCDC124, NUP50, MTA2, DCUN1D5, ITPRID2, RRM2, ENG, QTRT1, LUZP1, YME1L1, GIGYF2, PPFIA1, UTP25, APP, PYCR2, MED4, METTL1, NRDC, NOL10, ARHGEF40, MRPL24, ARRB2, PRIM2, BCAS2, THOC5, PHF6, XRCC4, TFRC, RBM27, AATF, MRTO4, ATF7IP, NUFIP2, GRN, PEX5, AKT1S1, TFB2M, WDR46, G3BP1, NKRF, CDC5L, RFC1, MUC13, THOC6, TPRG1L

Column: 41467_2018_3121_MOESM6_ESM.xlsx-T_PX1_down-GeneSymbol
Caption: Among the 9186 GPs in the DGC proteome, 744**3**  Supplementary Data 3
Genes (12): GLUL, ARHGEF37, CPA3, VSIG1, KRT20, FUT9, OLFML1, ABCA8, CMA1, SLC44A2, APOL1, MUC6

Column: 41467_2018_3121_MOESM6_ESM.xlsx-T_PX2_up-GeneSymbol
Caption: Among the 9186 GPs in the DGC proteome, 744**3**  Supplementary Data 3
Genes (1013): PLIN2, DMBT1, NDC80, NHLRC3, AQR, DDX27, TRMT61A, RAB34, VWA1, SMG9, CFHR5, UTP6, RBX1, MUC13, SPG11, COL12A1, IFITM1, ALOX5, MRC2, WDR43, TMT1B, MAPK8, CYP27A1, PARVG, UBAP1, OTULINL, SH3KBP1, SACK1H, CRNKL1, PLXDC2, S100A8, PTPN1, IFIT2, SYNJ2, DPEP1, PDCD2L, DNAJC9, TACC3, CSTF1, RANBP9, ZNF598, IRF8, PPP1R13L, SNX8, SERPINH1, GTF3C2, POLE3, MAD1L1, CDYL, MYO9B, RING1, PLA2G4A, AEBP1, WNT5A, PALD1, EIF4ENIF1, PLOD1, SPAG9, BAG4, HSPH1, IRF5, SKAP2, TAF9, MMP14, ZNRD2, CEACAM6, STING1, AZU1, DLGAP4, TACSTD2, AMDHD2, P3H1, ADISSP, PYGL, PAK1IP1, MYO1B, FOXK1, PDLIM3, SFRP2, GLS, ITGA11, KIF1B, GP2, XIAP, PRPF38B, RFC4, SLC12A9, EFEMP2, VPS37B, P4HA2, EVI2B, LRPAP1, SMC2, AGTRAP, RBM45, EPS8L3, NUFIP2, MORF4L2, PCNA, BAZ1A, MAP1A, DNTTIP2, PHF3, ORC2, RFTN1, GBP5, THOC1, ITPRID2, TRIO, DCK, SNX3, PDGFRB, PLXNC1, COIL, SUGP2, PLAUR, CHAMP1, CASP1, PDLIM4, SELENOM, NOP14, FBLN1, TRMT1, CTSS, RFC3, CALHM5, RRM1, ANLN, CDK1, HLA-DRB1, MRPL50, CCDC88A, DDX21, TSR2, XPO5, FYB1, RRS1, SOAT1, KEAP1, ANAPC1, ZC3H18, LUZP1, DDX24, RBBP6, WAPL, STARD5, HEATR3, P4HA1, ITLN1, UTP15, DECR2, TEX10, SDE2, IRF2BP2, TRIM24, GEMIN4, QPCT, MALT1, CEP170, LAS1L, MORC3, CWC15, TRIP10, GNL2, FAM50A, AKAP8L, IFIT5, PLBD2, PGLYRP1, SNRPC, RBM14, INPP4B, MICAL2, RAB32, TAF5, TDRKH, BMS1, FNBP4, ZC3H14, RABIF, ENG, EMILIN2, GCNT3, MISP, PPFIA1, FN1, HKDC1, SCAF11, NEDD4, HTRA1, FMNL2, CDK12, KIF4A, HIP1, IPO11, IGFBP7, NID2, ETV6, CWC22, SMARCA5, ECE1, POLR3D, FCHSD1, MED27, ANTXR1, TRIP12, SPINT2, ZYX, SLC4A1AP, ADPRH, RAI14, RAB11FIP1, WDR74, PNO1, HSD11B1, PAF1, KRT7, TRMT5, NCOR1, GPAT4, CCDC86, ANKS4B, TRMT1L, CXorf38, SERPINA10, ADH4, GPSM3, PLD1, PCOLCE, RFC1, PLEKHS1, EPHA2, POLR1G, ITGA5, SLC27A2, CTR9, VRK1, UTP20, COLGALT1, MGME1, PPIL4, FHOD1, EVPL, TAF15, NCAPD3, S100A13, ITM2C, RCN3, STAMBPL1, ANP32E, ZFR, TNC, CD93, DDX39A, ANGPTL2, LLGL1, NBN, CRLF3, PTPRJ, RIPK2, RNASEH2C, DDX52, AAR2, NLE1, RSL1D1, S100A12, ISG15, URB1, RBM19, CLNS1A, TIMP1, MDN1, DNAAF5, NSMCE3, BMP2K, NOC2L, MTHFD2, BCAT1, SSC5D, KRI1, NXF1, INPP1, FCER1G, C6, TCP11L1, GTF2B, SLC5A6, FBLN5, COL4A1, ANPEP, CEBPZ, RGS10, PPP1R8, TIGAR, RETN, NCAPG, QKI, ITGA4, CPOX, CD177, PLOD3, EED, AMPD3, CNPY4, LSM14B, HTRA3, TMBIM1, VNN1, DUS3L, PWP2, CNBP, KRT17, HLA-DMB, CLDN7, C4A, ORC4, OTULIN, SMC6, NOP2, NIPBL, MMP7, SART1, CDCP1, PLOD2, SERPINE2, EHMT1, EXOSC7, PRTN3, ARAP1, ZNFX1, AKAP8, WDR4, NOL11, ATP13A3, BRD8, DIS3, BPI, ARMC9, TCN1, HK3, BID, FILIP1L, PDE5A, ICAM1, SAMD4B, ABCF2, GPA33, NFATC2IP, NVL, NAT10, LTBP3, HEATR6, UHRF1, CDK4, TAOK1, THOC6, THBS3, APOBR, LTF, NCOA5, HLA-DMA, MSH6, CBFB, ACP5, SDS, SLC30A1, MMP1, PSPC1, XRCC4, ARSB, RILPL1, CPNE2, RCC2, DOCK9, SMNDC1, DDC, TBL1XR1, MYBBP1A, CD276, EFEMP1, CLRN3, SDAD1, HEPH, FPGS, TRIM65, DDX5, ANXA13, GUCY1A1, TGFBI, CREG1, GPNMB, POLD3, CCNK, PRODH, RRP9, IDO1, ANKLE2, PHLDB1, ADH6, KIF16B, APBB1IP, NEU1, LIG1, CIB1, MNAT1, DCAF1, CAMP, INTS10, THOC7, CHI3L1, MYO1F, PADI2, SLC35F6, C4BPA, SORT1, FMNL1, SLC16A3, MCM7, IL4I1, EDIL3, PRMT3, SERPINB5, NOL6, HELZ2, HEATR1, NCF1, GLA, ATP11A, CLDN3, VIRMA, UBR5, SCAF8, B4GALT5, RBM15, RRM2, MUC2, SFRP4, AGPS, SPARCL1, BRAT1, F3, NOL10, PYCARD, S100A9, TDRD7, CPB2, COL5A2, WAC, TRPV2, ECM1, MAD2L1, RTF2, AIDA, WDR75, AGA, LRRC32, REEP6, SLC12A4, KIN, FBLIM1, UBP1, TRIP6, GEMIN2, TOMM34, TXLNA, GPX8, TMEM59, F7, FBLN2, CDC27, MCEMP1, NT5DC2, FHL2, SMC4, KIF22, CRTC3, CCDC97, COL8A1, FANCI, MNDA, DDX41, ADGRG1, ZNF428, FAP, SAMD9, PAG1, NTMT1, ANO1, NRP1, TYMP, PXDN, NIFK, MAU2, TASOR, PLA2G15, TXLNG, LAMC2, YJU2, DDX51, PARVB, NUP54, SH3BP1, MFGE8, UBAP2, ZFP36L2, TMEM176B, APP, F5, EPCAM, CREB1, IFIT3, EDC3, TGFB1, AOC1, DOHH, HMGB3, NAA50, RNF149, C1QA, TRMT6, VSNL1, RAB11FIP5, ZC3H7B, SIPA1L3, ACSL4, ALDH3B1, TOP2A, DR1, ADAM9, ATAD2, TPRG1L, SCD, UBE2L6, TBC1D2, ORC3, DPH1, POLR1B, DDX20, GINS3, TELO2, RIOX2, MFAP2, SSU72, DDX18, SQSTM1, NOC3L, MPG, LMCD1, NOSIP, COL7A1, UBXN7, SPG21, AGPAT4, THY1, ARGLU1, GALNT2, WDR36, SH3PXD2B, ATP6AP1, COL5A1, GTPBP4, TP53I11, BOP1, CNN3, SI, JMJD6, THBS2, RSF1, NMI, PPIC, PLCB2, CALCOCO2, GK, MED24, PUM3, PRRC2C, HMOX1, RNF114, CRTAC1, LUC7L, TXNDC9, GDA, POP1, PSME3IP1, TMC5, PELP1, SMARCAD1, DTX3L, PTGES, ARHGAP35, LTBP2, HLA-DQA1, GRN, MYOF, UBE4B, P3H4, USP3, TBC1D1, PIK3AP1, COL5A3, UPF3B, IFIT1, THOC3, NCF4, CD55, URB2, PAPSS2, NCOR2, DDX10, CDC23, MBNL1, MCM2, VIL1, SLC1A5, SLC5A1, PROS1, SGTB, GNB1L, NUP153, IFITM3, MCM3, GUSB, GPCPD1, C12orf43, OGFOD1, GRK2, ABI3, POLD2, PTPN2, CTSZ, PSME4, RBPMS, MEPCE, TRIP13, PDLIM1, NUDCD3, TRIM14, FHL3, NOP9, CPN1, PIGS, PEX5, TRAFD1, ITGA2B, NLRC4, NUP107, DSN1, ABCD1, IQGAP3, CTHRC1, HTATSF1, CHORDC1, UTP14A, L3HYPDH, FABP1, MSH2, P3H3, POLR2E, SVIL, POLD1, C1orf50, RRP12, STAT2, DOCK11, CASP8, MCMBP, POFUT1, MCM6, MCM5, WDR12, THBS4, RAD1, MCM4, CCDC124, ITGAM, RB1, CARM1, METTL1, XAB2, GPKOW, GPRC5A, HOOK3, PPP1R9B, RASAL2, VAV2, CSTF2, ZC3H4, GGH, DDX47, ITGB5, CLEC11A, TTC9C, MDK, MBD3, IRF2BP1, GNL3, FUT3, GRWD1, MYH10, LRCH3, MMP2, PHF6, RNF113A, ITGB2, MMP12, MSR1, PROM1, ERCC2, LACTB2, GAS7, ACACA, STK38L, POLR1A, PUM1, EHMT2, WDR46, OTUD4, CEACAM7, MTA2, REG4, LBP, TPBG, GPR180, RNASEH2A, NEDD1, DIDO1, PGM2L1, MXRA5, CTSB, CASP4, BCL2L1, C1S, CTTNBP2NL, FSTL1, EXOSC9, VCAN, CDKAL1, TPCN1, PADI4, DOK3, IFI16, H1-4, IKBIP, FKBP9, KLC1, RPUSD2, CELF1, CYBA, SLC38A2, SERPINB10, SYNC, GUCY1B1, RNF181, FEN1, HSPBP1, NRDC, IFI30, SMPDL3B, MAGED2, HAT1, XRN2, NCAPD2, BTAF1, MTA1, SASH3, PRIM2, PTK7, WASHC1, VCAM1, CCDC50, TAF4, CTSC, JPT1, SPARC, NCSTN, CDH17, ESF1, DHX37, XPO6, MTHFD1L, CPSF2, PARP14, CDH11, YTHDF2, PRRC2A, STMN1, TBXAS1, WDR33, SBNO1, NDC1, MBD2, AGMAT, RCOR1, UPP1, PPP1R18, RBM17, SFSWAP, WIPF1, ITGA2, PDLIM2, LYN, AP4B1, TBC1D2B, MED14, GUCY2C, RBM6, THBS1, IGF2BP3, MOSPD2, CILP, UTP4, ATXN2L, GMIP, MAN2B1, PPP1R1B, EMG1, ASAP1, CWF19L1, FTL, RCN2, SPC24, BTK, DDX56, ATP6AP2, KDM1A, PCM1, VNN2, IGFBP3, IKBKB, MST1, RBPJ, PPID, ACOT7, PHIP, NCF2, PES1, WRAP73, NOC4L, CLCN7, FTSJ3, KIF11, HSPA4L, ARG1, CDA, EOGT, TTI1, CFP, MPO, RFC5, CAD, DCTPP1, MKI67, PTPN12, MAP4K4, LRRC8A, LOXL2, ISLR, C1R, PIH1D1, HABP2, ITGAX, UBFD1, GPC1, DAPK3, CWC27, CHTF18, FGL2, POLB, DNMT1, ARHGEF2, CPXM1, IL18, LTBP1, AFAP1L2, C5orf22, CDK2, TMEM201, NNMT, OTC, HPS6, OLFM4, MMP8, MED1, CLSTN1, RFC2, RIF1, RRP1B, TCIRG1, PDE6D, RIOX1, SLC15A3, MME, HMCES, KCNK1, BYSL, MAP3K20, GPATCH8, DDX50, FKBP7, NCBP2, MPHOSPH10, ANAPC5, TOE1, POLR1C, NIP7, BCAS2, MMP9, EBNA1BP2, LRRC25, PPIE, DNAJC7, ALOX5AP, KNTC1, CPVL, IPO8, PSEN1, FCGR2A, LCP2, SETD3, CELF2, CEACAM1, LPCAT1, SLC2A3, NKRF, PUS7, USH1C, TBL3, FRMD8, SMARCC1, ELANE, ARHGEF17, TFRC, DDX54, CEACAM5, AURKB, TRIP4, HCK, UBE2I, WDR3, LRP10, PLBD1, POGLUT3, HSF1, RAB31, SERPINB9, NCBP1, FKBP10, C1QB, RPF2, COMP, DIMT1, ATP9A, FAT1, NASP, GNE, MBOAT2, MIF4GD, NR2C2AP, UTP25, CRTAP, RAVER1, SERPINB8, CHD3, UNC93B1, AIF1, IRAK1, GATAD2A, ADAMDEC1, CYBB, MGAM, P2RX4, BRIX1, NDE1, CD180, RENBP, FES, LSP1, AP5B1, PDCD11, SDCBP, DCP1A, CPS1, ARSL, ATF7IP, SPPL2A, CMIP, CYTH1, PDCL3, ANO6, TLR2, HMG20A, NPL, FGR, GNPAT, GTF2F2, FABP2, MYH14, UTP18, TARBP1, PLSCR1, TP53BP1, TIA1, ICAM3, APLP2, SPNS1, HSPA14, EPHB2, KPNA2, NUDCD1, SAAL1, NCAPH, RCL1, SLU7
